Paper: PMC12187636
Source: Rummagene, which extracts columns of genes from supplementary tables. Genes are given as human symbols even where the study used another organism, and not in the table's order.

Column: mmc3.xlsx-sinKD_DE_genes-gene_name; mmc3.xlsx-sinKD_DE_genes-transcrnat_name
Genes (341): SLC25A22, H3C8, LRRC10B, GDF5, WNT16, E2F1, HIPK3, ARRDC4, TDG, KRTAP5-1, NLGN3, BAIAP2L2, SHISA2, TXNIP, FIBIN, CXCL3, ERMP1, IL2, SCG2, ARSL, KRTAP4-12, PAQR6, KRT19, FER1L6, GBP2, ATP5F1B, LIPH, DEPP1, MMP11, LMTK3, ABCB1, APOL1, XIRP2, SLC22A3, NRROS, LONRF3, GPR4, EGFLAM, CFAP157, ANGPTL1, SLC2A4, MUC5B, PENK, OLFM2, CYP51A1, NPTXR, WNT2B, RP1, ANKRD22, EXPH5, NRP2, POMK, FBXO27, ACP3, PTGFRN, TLCD1, SYT16, NREP, SLC25A4, XAF1, TYRP1, TRPC5OS, IFIH1, SYT12, SULF2, ITGBL1, TNFRSF9, ATF3, HUNK, HOXA11, PHEX, TMEM59L, ITPR2, TM7SF2, LCE1F, ADAMTS9, PTHLH, TMEM26, RPS6KL1, RASGRP3, CD44, DSP, PPM1H, PDK4, DENND1C, SYN1, CACNA2D4, MN1, MED12L, CPA4, COL24A1, MDFI, SCARB1, VENTX, PPM1L, COL5A3, TAGLN3, LCE2A, DNAH1, PTPRB, GAS7, PLEKHG1, TMEM31, CACNA2D3, SERPINE2, ZSWIM5, CTSS, MAGEC3, LYPD1, KYNU, KCNN2, SPARC, AGT, TSPAN11, INKA2, HYPK, PF4V1, BCL2A1, CEACAM1, LGR4, CFI, GREM2, CX3CL1, KLHL1, TMT1B, RGS5, CHAC2, CKM, NAP1L2, DUSP8, TNFRSF1B, PPIC, FABP5, ANTXR1, COL4A1, NKD2, ARHGEF4, BACH2, TFAP2C, DHRS13, TMEM97, CSGALNACT1, B3GALT5, CAMK1, PRR5L, ZNF423, STAC2, TAGAP, ADAMTS18, ASTN1, HSD11B1, MIGA1, HPGD, INPP5D, LRP2BP, ST6GAL2, GAL, TMPRSS2, CACNG6, SNTG2, LDHAL6A, GPR37, IGF1R, ZSCAN4, JADE3, CHD7, SDK1, TNFSF8, ELN, MID2, ANGPTL2, SPOCD1, SELENON, NDUFS2, NSG1, DSC3, ALOX5AP, RBPJ, TEX9, ASPN, COL10A1, PKMYT1, PUDP, ACER2, CNGA4, MRLN, RAB26, MAMDC2, L3MBTL3, KLF9, CBR1, FBXL17, COL4A2, FKBP4, CYP27C1, PCDHA8, NKX6-1, FNDC10, TG, BTBD16, SULT1C4, AZU1, TMEM121B, FCRLA, PDGFRL, TP53INP1, JAKMIP3, TOMM34, CXXC4, DSG3, KAZN, CFAP44, ARHGAP26, SORCS2, BDH1, KREMEN1, TMC7, RIMKLB, PLXNA2, GPR82, CREB5, GCH1, GABRA4, MAP3K8, ZDHHC18, PTCHD4, EGR2, RHOBTB1, CYTL1, GCNT4, PAPPA, ATP8B2, C12orf76, PRG4, PTPN6, MALL, GPR3, PDGFB, TRMT10A, CBLN2, ACRBP, GPR183, MEDAG, LOXL2, SLC2A9, C2CD4D, RDH8, FLOT2, SYT7, LGMN, GABRB1, F2RL1, THEM6, CCR1, TMEM71, MFSD2B, PKNOX2, CYP3A7, FAM9B, ACP5, CPEB3, C4B, MRAP, TMEM150A, IMPDH1, MEST, LAPTM5, PAQR4, MYORG, CRHR2, BCL11B, DDIAS, MATN2, TXNDC16, IGSF10, CYP1B1, MT3, LMCD1, ADAM12, DLL4, CLDN1, SPINT1, ANKRD1, MIEN1, MTUS1, TRIM22, ZNF117, FAM13C, ADM5, OLFML1, BMF, GLP2R, IL32, IGFN1, ADAMTSL5, PLD6, ACVR2B, SERPINB2, ZNF711, YJEFN3, CADM1, SERPINI1, ICAM1, CELF2, TMEM139, RIMS2, CERS1, ADAM17, PARD6B, HS6ST3, SDC2, ACAT2, ZFP37, IL1RAP, SPTBN5, TGFB2, BCL11A, MPP2, PLCXD1, ODC1, CD93, MFNG, KRTAP1-5, EHF, NTN1, GATA6, ITGB8, ABCC3, ITGA11, BST2, FGF17, SREBF2, AMER2, SORBS1, C1QTNF7, GINS4, H2BC12, HTRA3, PIP5K1B, PCDHB7, EXTL1

Column: mmc4.xlsx-MS-Gene_Symbol
Genes (307): RTCB, ITPKA, DLST, NOP56, STAU1, DDX28, EIF2S3B, WDR1, NOP58, NUCLEOLIN, RBM17, RPL24, EEF1A1, SMAD2, NKAP, SEC62, GSN, TCOF1, PC, CORO1B, ESR1, GRWD1, MAP1A, NMT1, CAVIN1, LAP3, RPS2, HARS1, LEMD2, PLD3, EIF2S3, ABLIM3, CAMK2G, UGP2, REEP3, RUVBL1, PPP3CC, LBR, TRIM27, HRAS, FSCN1, TSPYL1, TFG, PIP4K2B, CEP112, EIF5, FTSJ3, NAMPT, ANXA2, CCDC80, PABPC1, RBM25, FXR1, DES, PRDX1, VANGL1, CDC37, RAD23B, EXOC1, TRIM4, TRIM34, EIF5B, HADHA, PHGDH, ASPH, G3BP2, DDX49, PPM1F, TOP1, OSBPL6, SYNCRIP, CALCOCO2, SHMT2, SPRYD3, CAAP1, TSR1, FLII, EXOC4, FIGNL1, STAU2, MYH11, ATP5F1A, AGAP1, DYNC2I2, P4HA2, SF3B3, RPS23, FKBP8, GFAP, CWC25, FAR1, TUBB3, RIOK1, CLK3, DKC1, DDX47, APOB, CDSN, SF3A3, MPP1, RUVBL2, RPS16, STT3A, MMP14, EEF2, ATP6V1B2, SPATS2, SART1, SDAD1, AP2A1, MTDH, HSPA1L, UBA52, OSBPL3, SRFBP1, LUC7L3, NCLN, SAMD14, DHX30, RMDN3, FMNL2, RUNX1, BASP1, TUBB1, SGPL1, FIP1L1, TBC1D10A, NUAK1, ATP6V1H, SNX33, CCDC86, AP2M1, CEP170, VRK2, TGM2, FAU, SRPK1, BLMH, DDX1, WDR13, CABLES2, VIM, LRRFIP2, NUMB, RPL27A, RPL3, GOPC, SLK, FMNL3, FARP1, TUBB2A, ATP5F1B, TADA2B, HNRNPH1, ABCF1, H2AC1, NUMBL, NAP1L4, CDC5L, PDIA3, CPNE3, TMCC1, IGF2BP1, EPB41L3, NONO, TMPO, CCT6A, TUBB, TPM1, LUC7L2, PCCB, GPATCH4, PUF60, CNDP2, ATP1A1, SERPINE2, EIF2S2, RNH1, WDR44, RPL23, DEK, NOL4, PLD1, IARS1, EIF2B4, CORO2B, GDI1, ACTB, TUBB4A, RRP1B, EPB41L2, WARS1, TUBA4A, MSN, LPCAT2, PRPF19, SYT1, MGAT2, INA, AIFM1, LYAR, UBTF, PSMC1, RPS25, EIF4A1, P4HA1, CERK, PDLIM7, WTAP, PRKAR2A, MYO1C, CCT8, H2BC1, NAP1L1, U2AF2, ARCN1, THOC2, SF3B4, DBNL, DDX23, WDR37, DDX18, POLR3D, RBM39, MYO6, AP2B1, ANXA11, EZR, SPATS2L, GTPBP4, GLUD1, TUBA1A, UGDH, ZCCHC4, CLPTM1L, HPSE, ANO10, IMPDH2, SYT7, MYO5A, TBXT, AP3D1, POLR1G, DARS1, GTPBP6, TBC1D10B, HSPA2, PRPH, CAMK2D, ACTA2, LACTB, MOGS, EIF2B3, TUBB4B, BMP2K, RPL13, MED17, AP1B1, EFTUD2, CSNK2A1, HACD3, AKAP17A, CNOT1, RPL22, GK3, TOR1AIP1, DDX6, RPL23A, REXO4, HSPA5, SPG21, EARS2, RPS4X, MYH9, SQSTM1, NKAPL, RAB11FIP5, NUFIP1, MECP2, TUBA1B, MAP1B, GORASP2, PKM, HSPA8, DDX41, CDK9, ATL3, LRRC17, CAP1, MMP1, ELL, HADHB, NOC4L, ELOA, G6PD, DAPK3, ADSL, ATXN7L2, VPS4A, SNX18, PIP4K2A, TUBB6, TAOK2, P4HB, CKAP4, RBBP4, RRP1
